Source: Rummagene, which extracts columns of genes from supplementary tables. Genes are given as human symbols even where the study used another organism, and not in the table's order.

Genes (13): ADRB1, ADORA2A, OPRM1, OPRD1, ADRB2, OPRL1, OPRK1, CHRM2, CXCR4, DRD3, CHRM3, RHO, HRH1
Column: v1.xml-Table_1-Gene_Name

Paper: PMC3540149
